Paper: PMC9122655
Source: Rummagene, which extracts columns of genes from supplementary tables. Genes are given as human symbols even where the study used another organism, and not in the table's order.

Column: supplementary_material_ddab349.docx-0-Gene
Caption: treated with rhWnt11, display a rescue in the proliferation but not in the mineralization (**Supplementary Material, Fig. S1**)  Click here for additional data file
Genes (15): ROR2, LGR5, RSPO1, GAPDH, ROCK1, RUNX2, LRP5, ALPL, JUN, IBSP, WNT11, RSPO3, AXIN2, COL1A1, SP7
